Paper: PMC12067276
Source: Rummagene, which extracts columns of genes from supplementary tables. Genes are given as human symbols even where the study used another organism, and not in the table's order.

Column: pnas.2416516122.sapp.pdf-8-Markergene_Original
Genes (30): BANK1, CCR7, CD3D, CD3E, CD79A, CD79B, CD8B, FCGR3A, FCN1, GATA2, IFITM3, IL32, IL7R, ITGB1, LDHB, LEF1, LST1, LYZ, MS4A1, MS4A7, NCOR2, PRSS57, S100A12, S100A8, S100A9, SERPINB1, SOX4, SPINK2, TCF7, TCL1A

Column: pnas.2416516122.sapp.pdf-8-Markergene_PGTV
Genes (31): AIF1, BANK1, CCR7, CD3D, CD3E, CD79A, CD79B, CD8B, FCGR3A, FCN1, GATA2, IFITM3, IL32, IL7R, LDHB, LEF1, LST1, LTB, LYZ, MS4A1, MS4A7, NCOR2, PRSS57, S100A12, S100A8, S100A9, SERPINB1, SOX4, SPINK2, TCF7, TCL1A

Column: pnas.2416516122.sapp.pdf-9-LEF1
Genes (20): CCL5, CCR7, CLEC10A, CST3, CST7, FCER1A, FGFBP2, GNLY, GZMA, GZMB, GZMK, HLA-DQA1, HLA-DQB1, ITM2C, JCHAIN, LILRA4, NKG7, PLD4, PPBP, PRF1

Column: pnas.2416516122.sapp.pdf-9-LEF1_1
Genes (20): CCL5, CD7, CST3, CST7, FCER1A, FGFBP2, GNLY, GZMA, GZMB, GZMK, HLA-DPA1, HLA-DQA1, HLA-DQB1, ITM2C, JCHAIN, LILRA4, NKG7, PLD4, PPBP, PRF1
